Source: Rummagene, which extracts columns of genes from supplementary tables. Genes are given as human symbols even where the study used another organism, and not in the table's order.

Genes (14): ANPEP, PECAM1, FUT4, CD4, MME, CD33, CD14, CD7, CD28, CD8A, CR2, CD24, CD27, CD19
Column: DataSheet1.pdf-0-Unnamed_0

Genes (26): CD69, CCR6, CD36, CXCR6, ITGAE, CD160, CD38, SELL, CCR7, PTPRC, TFRC, KLRC2, CXCR5, THY1, IL3RA, NCAM1, CXCR3, CD74, PROM1, ITGA6, FAS, CCR4, CCR5, KIT, B3GAT1, IL7R
Column: DataSheet1.pdf-1-CD34

Genes (10): KLRC2, CCR4, CXCR5, CCR7, CXCR6, CCR6, FAS, CCR5, KLRC1, CXCR3
Column: DataSheet1.pdf-1-Unnamed_0

Genes (5): HDAC2, HDAC5, HDAC6, HDAC3, HDAC4
Column: DataSheet1.pdf-3-Unnamed_0

Paper: PMC11368747
